Gene lists read by software from the paper's tables and supplementary files (Rummagene). Names were converted to human gene symbols, whatever the organism studied; row order is not kept.

Genes (64): ANGPT1, AP3B1, BIRC5, BRD8, CACYBP, CANX, CD320, CDK4, CKLF, CMTM3, CSPG5, DCK, EDNRA, EED, EGF, FABP6, FIGNL2, GMFB, GRN, HDAC1, HRAS, HSP90AA1, HSPA4, IFI30, IL17D, IRF5, ISG20L2, KITLG, MAP2K2, MAPK3, MAPT, MAVS, MDK, MICB, NDRG1, NR6A1, NRAS, OSGIN1, PGF, PLCG1, PLXNA1, PLXNA2, PLXNA3, PPARG, PPIA, PSMD10, PSMD14, PSMD2, PSME3, RBP2, S100A10, S100A11, S100A6, SEMA3F, SEMA4F, SEMA5B, SHC1, SKIC2, SORT1, SRC, STC2, TNFRSF11A, TRAF3, ZYX
Column: 12967_2020_Article_2255.nxml--Gene_symbol
Caption: Cox regression analysis detected that 54 TFs were correlated to patient overall survival (Table **2**)  General characteristics of prognostic TFsADNPARID3ABATFBRCA1CBX2CBX3CBX8CDK2CDK7CENPADNMT1DNMT3AE2F3E2F4E2F7EEDEHMT2EP400EZH2FOXK1FOXM1H2AFXHCFC1HDAC1HSF2IRF5JMJD6KDM1AKDM5CLEF1LMNB1MYBL2NCAPGNRF1POLR3APOLR3GPOU2F1PPARGPRKDCRBP2SAP30SCML2SIRT6SMAD2SMARCA4SMARCB1SMARCC1SNAPC2SOX4SRCSSRP1SUMO2TRIM28ZBTB17

Genes (54): ADNP, ARID3A, BATF, BRCA1, CBX2, CBX3, CBX8, CDK2, CDK7, CENPA, DNMT1, DNMT3A, E2F3, E2F4, E2F7, EED, EHMT2, EP400, EZH2, FOXK1, FOXM1, H2AX, HCFC1, HDAC1, HSF2, IRF5, JMJD6, KDM1A, KDM5C, LEF1, LMNB1, MYBL2, NCAPG, NRF1, POLR3A, POLR3G, POU2F1, PPARG, PRKDC, RBP2, SAP30, SCML2, SIRT6, SMAD2, SMARCA4, SMARCB1, SMARCC1, SNAPC2, SOX4, SRC, SSRP1, SUMO2, TRIM28, ZBTB17
Column: 12967_2020_Article_2255.nxml--Transcription_factors

Paper: PMC7011553
